Source: Rummagene, which extracts columns of genes from supplementary tables. Genes are given as human symbols even where the study used another organism, and not in the table's order.

Genes (87): ADORA3, ANLN, ATF2, ATF4, CAB39L, CAPN3, CBX5, CBX7, CCL5, CD36, CDK9, CHD1, CIC, COL18A1, CST5, CTSG, ECSIT, EFNA3, EFNA4, EFNA5, EGFR, EGR1, EZH2, EZR, F7, FASN, FOXM1, FOXO1, FOXO3, FOXO4, GNE, GPER1, HLX, IDO1, IFNL1, IKBKB, IKBKG, IL17A, IL1A, IL1B, JUN, KDM5B, KIF3A, LATS2, LGALS8, MAP3K14, MAP3K7, MTOR, MYC, NAALADL2, NFE2L2, NFKB1, NOTCH3, NPPB, NR3C1, NUPR1, OGA, PARP1, PDCD4, PDLIM2, PIN1, PML, PNN, PPP1R13L, PPRC1, PRKAA2, RABL6, RARA, RELA, REV1, RIPK1, RNASEL, SCD, SELPLG, SP1, SRC, TCF4, TEAD1, TEAD4, THRB, TLR4, TLR7, TNF, TP53, TRAP1, TRIB3, VEGFA
Column: 41598_2022_8799_MOESM2_ESM.xlsx-Table_S1-Unnamed_1
Caption: genes of these groups were separated; the corresponding full genes are listed in Table **S1**  Supplementary Tables

Genes (43): ATF4, CAPN3, CBX5, CBX7, CD24, CD36, CHD1, CIC, CTNNB1, ELK1, EPCAM, EZR, FOXM1, FOXO3, GNE, GPER1, HLX, HMGA1, IGFBP2, IL1B, KIF3A, LATS2, LONP1, MRTFA, NAALADL2, NFE2L2, NOTCH3, NPPB, NUPR1, OGA, PARP1, PDLIM2, PML, PRKAA1, RASSF6, RELA, SPI1, SRC, TFAP2C, TLR4, TP53, TRAP1, TRIB3
Column: 41598_2022_8799_MOESM2_ESM.xlsx-Table_S1-Unnamed_7
Caption: genes of these groups were separated; the corresponding full genes are listed in Table **S1**  Supplementary Tables

Genes (124): ADORA3, ANLN, ATF2, ATF4, BMPR2, CAB39L, CAPN3, CBX7, CCL5, CD36, CD40LG, CDK19, CDK9, CDKN1A, CEBPA, CEBPB, CEBPD, CHD1, CHUK, CIC, CSF1, CSF2, CTNNB1, CTSG, ECSIT, EFNA1, EFNA2, EFNA3, EFNA4, EFNA5, EGFR, EGR1, EHF, ELAVL1, ELF4, ELK1, ESR2, EZH2, EZR, F7, FASN, FOXM1, FOXO1, FOXO3, FOXO4, GNE, GPER1, HLX, HSP90AA1, HSPA5, IDO1, IKBKG, IL17A, IL1A, IL1B, IL6, IRF2, JUN, KDM1A, KDM5B, LATS2, LGALS8, LIN9, LONP1, MAP3K14, MAP3K7, MET, MTOR, MYC, NANOG, NEDD4, NEUROG1, NFE2L2, NFKB1, NPPB, NR4A1, NUPR1, OGA, OSCAR, PDLIM2, PIM1, PIN1, PML, PPRC1, PRKAA2, PRKCD, PRMT1, PSMD10, RABL6, RARA, RELA, REV1, S100A8, SAFB, SCD, SELPLG, SHC1, SMAD4, SMARCA4, SOCS3, SP1, SPHK1, SRC, STUB1, SYK, SYVN1, TCF4, TCIM, TERT, TGFA, TGFB1, THRB, TLR2, TLR4, TLR7, TLR9, TNF, TNFSF14, TP53, TRAP1, TREM1, TRIB3, VEGFA, ZBTB48
Column: 41598_2022_8799_MOESM2_ESM.xlsx-Table_S1-Unnamed_13
Caption: genes of these groups were separated; the corresponding full genes are listed in Table **S1**  Supplementary Tables

Genes (31): ATF4, CAPN3, CBX5, CBX7, CD36, CHD1, CIC, EZR, FOXM1, FOXO3, GNE, GPER1, HLX, IL1B, KIF3A, LATS2, NAALADL2, NFE2L2, NOTCH3, NPPB, NUPR1, OGA, PARP1, PDLIM2, PML, RELA, SRC, TLR4, TP53, TRAP1, TRIB3
Column: 41598_2022_8799_MOESM2_ESM.xlsx-Table_S1-Figure_2B_A_venn_diagram_showing_the_number_of_genes_and_their_co-existence_in_different_experimental_conditions
Caption: genes of these groups were separated; the corresponding full genes are listed in Table **S1**  Supplementary Tables

Genes (70): ADORA3, ANLN, ATF2, ATF4, CAB39L, CAPN3, CBX7, CCL5, CD36, CDK9, CHD1, CIC, CTSG, ECSIT, EFNA3, EFNA4, EFNA5, EGFR, EGR1, EZH2, EZR, F7, FASN, FOXM1, FOXO1, FOXO3, FOXO4, GNE, GPER1, HLX, IDO1, IKBKG, IL17A, IL1A, IL1B, JUN, KDM5B, LATS2, LGALS8, MAP3K14, MAP3K7, MTOR, MYC, NFE2L2, NFKB1, NPPB, NUPR1, OGA, PDLIM2, PIN1, PML, PPRC1, PRKAA2, RABL6, RARA, RELA, REV1, SCD, SELPLG, SP1, SRC, TCF4, THRB, TLR4, TLR7, TNF, TP53, TRAP1, TRIB3, VEGFA
Column: 41598_2022_8799_MOESM2_ESM.xlsx-Table_S1-Unnamed_19
Caption: genes of these groups were separated; the corresponding full genes are listed in Table **S1**  Supplementary Tables

Genes (26): ATF4, CAPN3, CBX7, CD36, CHD1, CIC, EZR, FOXM1, FOXO3, GNE, GPER1, HLX, IL1B, LATS2, NFE2L2, NPPB, NUPR1, OGA, PDLIM2, PML, RELA, SRC, TLR4, TP53, TRAP1, TRIB3
Column: 41598_2022_8799_MOESM2_ESM.xlsx-Table_S1-Unnamed_20
Caption: genes of these groups were separated; the corresponding full genes are listed in Table **S1**  Supplementary Tables

Paper: PMC8933422
